Paper: PMC12368266 (part 3 of 3)
Gene lists read by software from the paper's tables and supplementary files (Rummagene). Names were converted to human gene symbols, whatever the organism studied; row order is not kept.

Column: 41467_2025_62756_MOESM12_ESM.xlsx-TMT_efficiency_Group_III-Unnamed_1
Genes (2000): AAAS AAR2 AARS2 AASDHPPT AASS ABAT ABCB10 ABCB7 ABCD3 ABCF2 ABHD10 ABHD11 ACAA1 ACAA2 ACACA ACACB ACAD10 ACAD11 ACAD9 ACADM ACADS ACADSB ACADVL ACAT1 ACAT2 ACBD3 ACIN1 ACLY ACO2 ACOT1 ACOT13 ACOT2 ACOT7 ACOT8 ACOT9 ACP1 ACSF2 ACSF3 ACSL3 ACSM3 ACSS1 ACSS3 ACTA1 ACTB ACTG1 ACTN4 ADAR ADGB ADO ADPRS ADSL ADSS2 AFDN AFG1L AFG2B AFG3L2 AGAP3 AGPAT5 AGPS AHCY AHNAK AHSA1 AIFM1 AIMP2 AK2 AK3 AK4 AKAP1 AKAP17A AKR1A1 AKR1B1 AKR7A2 AKT1 AKT2 ALAS1 ALDH18A1 ALDH1B1 ALDH1L2 ALDH2 ALDH4A1 ALDH5A1 ALDH6A1 ALDH7A1 ALDH9A1 ALDOA ALG1 ALG10B ALG12 ALG5 ALG6 ALG8 ALKBH1 ANAPC7 ANGEL2 ANLN ANP32B ANP32E ANTKMT ANXA11 ANXA5 ANXA6 ANXA7 AP1G1 AP1M1 AP2A2 AP2B1 AP2M1 AP2S1 AP3B1 AP3D1 AP3M1 AP3S1 APAF1 APEX1 APH1A API5 APOBEC3C APP APRT AQR ARAF ARCN1 ARF4 ARF5 ARF6 ARG2 ARGLU1 ARHGEF2 ARID1A ARID3A ARL1 ARL2 ARL8B ARMC6 ARV1 ASB3 ASB6 ASIC1 ASMTL ASNS ASPM ASS1 ATAD1 ATAD3A ATAD3B ATG4B ATG9A ATL1 ATP13A1 ATP1A1 ATP1B3 ATP2A2 ATP5F1A ATP5F1B ATP5F1C ATP5F1D ATP5IF1 ATP5ME ATP5MF ATP5MG ATP5MK ATP5PB ATP5PD ATP5PF ATP5PO ATP6V0A1 ATP6V1A ATP6V1H ATPAF1 ATPAF2 ATR ATXN10 AUH AUP1 AURKAIP1 AURKB BABAM1 BAG4 BAG5 BANF1 BASP1 BAZ1A BCAT1 BCAT2 BCCIP BCKDHA BCKDHB BCKDK BCLAF1 BCOR BCS1L BID BIRC6 BMS1 BNIP1 BPHL BRIX1 BRSK2 BTAF1 BUB1B BUD23 C11orf65 C15orf61 C19orf47 C1QBP C1orf35 C1orf53 C2orf69 C8orf82 CA5B CACYBP CAD CALR CAMK1 CAMK2G CAND1 CAND2 CANX CAP1 CAPN2 CAPNS1 CARS2 CBR1 CBR4 CCAR2 CCDC148 CCDC51 CCDC8 CCDC90B CCL8 CCNK CCT2 CCT3 CCT4 CCT5 CCT6A CCT7 CCT8 CDC42BPA CDC45 CDC73 CDIPT CDK1 CDK12 CDK18 CDK2 CDK4 CDK5 CDK5RAP1 CDKN2A CDS2 CDV3 CEBPZ CENPM CEP162 CEPT1 CERS6 CFL1 CHCHD1 CHCHD2 CHD3 CHD4 CHDH CHTF18 CHTOP CHUK CIRBP CISD3 CKAP2 CKAP5 CKB CLIC1 CLK3 CLK4 CLN6 CLPB CLPP CLPTM1 CLPX CLTC CLYBL CMPK1 CNBP CNN3 CNOT1 CNOT10 CNOT7 CNP COA3 COA8 COASY COG1 COL1A2 COPA COPB1 COPG1 COPG2 COQ10B COQ3 COQ5 COQ6 COQ8A COQ8B COQ9 COX10 COX15 COX4I1 COX5A COX5B COX6C COX7A2 COX7A2L COXFA4 CPNE1 CPNE3 CPOX CPS1 CPSF6 CPSF7 CPT2 CRAT CRNKL1 CRYZ CS CSE1L CSK CSNK1A1 CSNK1E CSNK2A2 CSNK2A3 CSTF3 CTBP2 CTNNB1 CTNNBL1 CTNND1 CTPS1 CTPS2 CTSD CUL3 CUL4A CUL4B CUL7 CYB5R1 CYC1 CYFIP1 CYP27B1 CYP51A1 D2HGDH DAD1 DAP3 DARS1 DARS2 DBT DCAF13 DCAKD DCPH1 DCTN1 DCXR DDB1 DDOST DDRGK1 DDT DDX1 DDX17 DDX19A DDX21 DDX24 DDX28 DDX39A DDX39B DDX3X DDX46 DDX47 DDX5 DDX50 DDX51 DDX52 DDX54 DDX55 DDX56 DDX6 DEPDC1B DERL1 DERL2 DGAT1 DGLUCY DGUOK DHCR24 DHCR7 DHRS1 DHRS2 DHRS7B DHTKD1 DHX15 DHX29 DHX30 DHX36 DHX37 DHX40 DHX57 DHX9 DIAPH1 DICER1 DIMT1 DIS3 DKC1 DLAT DLD DLG4 DLST DMAC2 DMAC2L DNAAF5 DNAH8 DNAJA1 DNAJA3 DNAJB6 DNAJC10 DNAJC11 DNAJC13 DNAJC16 DNAJC19 DNAJC2 DNAJC30 DNAJC7 DNM1L DNM2 DOCK11 DOLPP1 DONSON DOP1B DPM1 DPY19L1 DRG1 DRG2 DROSHA DSP DSTN DTWD2 DTYMK DUS2 DUSP11 DUT DYM DYNC1H1 DYNC1LI1 DYNC2H1 EARS2 ECD ECH1 ECHDC1 ECHS1 ECI1 ECI2 ECPAS ECSIT EDC3 EDC4 EEF1A1 EEF1D EEF1G EEF2 EEFSEC EFTUD2 EGLN1 EHD4 EIF2AK2 EIF2B1 EIF2B4 EIF2B5 EIF2S3 EIF3A EIF3C EIF3D EIF3E EIF3F EIF3H EIF3K EIF3L EIF3M EIF4A1 EIF4A3 EIF4B EIF4G1 EIF4G2 EIF5 EIF5A ELAC2 ELAVL1 ELMOD2 ELOVL2 ELP3 EMD EMG1 ENO1 EPB41L2 EPB41L5 EPHX4 EPPK1 EPRS1 ERAL1 ERCC3 ERI3 ERICH1 ERLIN2 ESD ESPL1 ESYT1 ESYT2 ETF1 ETFA ETFB ETFDH ETFRF1 ETHE1 EWSR1 EXOC4 EXOSC10 EZR FAAH2 FADS2 FAF2 FAHD1 FAHD2A FAM120A FAM162A FAM185A FAM8A1 FANCD2 FANCI FAR1 FARP1 FARS2 FARSB FASN FASTKD1 FASTKD2 FASTKD3 FASTKD4 FASTKD5 FAU FBL FBXL12 FBXO17 FBXO21 FBXO3 FDPS FDX1 FDX2 FDXR FECH FH FHIT FIRRM FLAD1 FLII FLNA FLOT1 FLOT2 FLVCR1 FMC1 FMNL2 FOXRED1 FPGS FTSJ1 FTSJ3 FUBP1 FUBP3 FUS FXN G3BP1 G6PC3 GADD45GIP1 GALK1 GANAB GAPDH GAPVD1 GARS1 GART GATB GATC GATD3 GBF1 GCAT GCDH GCN1 GDI2 GEMIN4 GEMIN5 GET4 GFM1 GFM2 GFPT1 GHITM GK GLDC GLMN GLO1 GLOD4 GLRX5 GLS GLS2 GLT8D1 GLUD1 GLYR1 GMPPA GMPS GNAS GNB1 GNL1 GNL3 GNPAT GOLGA2 GOT2 GPAA1 GPI GPR180 GPS1 GPSM1 GPT2 GPX1 GRAMD1A GRB10 GRHPR GRPEL1 GRPEL2 GRSF1 GSK3B GSR GSTK1 GSTM3 GSTO1 GTF2F1 GTF2H2C GTF2H3 GTF3C1 GTF3C3 GTF3C4 GTF3C5 GTPBP10 GTPBP3 GTPBP4 GTPBP6 GTPBP8 GTSE1 GUF1 GUK1 H1-4 H2AZ2 H2BC13 H2BC21 H3-3A H3-7 H3C1 H3C15 H4C1 HACD2 HACD3 HACL2 HADH HADHA HADHB HAGH HARS2 HAUS5 HBS1L HCFC1 HDAC2 HDGF HDGFL2 HDHD5 HEATR1 HEATR3 HEATR6 HERC2 HERC5 HIBADH HIBCH HINT1 HINT2 HIP1R HK1 HLA-B HLTF HM13 HMGA2 HMGCL HMGCR HNRNPA0 HNRNPA1 HNRNPA2B1 HNRNPA3 HNRNPAB HNRNPC HNRNPD HNRNPDL HNRNPF HNRNPH1 HNRNPH2 HNRNPH3 HNRNPK HNRNPL HNRNPLL HNRNPM HNRNPR HNRNPU HNRNPUL1 HNRNPUL2 HOXC13 HPRT1 HPS6 HSCB HSD17B10 HSD17B12 HSD17B4 HSD17B8 HSDL1 HSDL2 HSP90AA1 HSP90AB1 HSP90B1 HSPA1A HSPA1L HSPA4 HSPA5 HSPA8 HSPA9 HSPBP1 HSPD1 HSPE1 HSPH1 HTRA2 HTT HUWE1 IARS1 IARS2 IBA57 ICMT IDE IDH2 IDH3A IDH3B IDH3G IDI1 IFIT5 IFRD1 IFRD2 IGF2BP1 IGF2BP3 ILF2 ILF3 IMMT INF2 INPP5K INTS11 INTS3 INTS4 INTS7 INTS8 IPO11 IPO4 IPO5 IPO7 IPO8 IPO9 IQGAP1 IQGAP2 IQGAP3 IRF2BP1 IRS2 IRS4 ISCA1 ISCU ISOC2 ITCH ITPA ITPR2 ITPR3 IVD JAGN1 JPH1 JPT2 JUP KAT7 KBTBD7 KCNA5 KDELR1 KDM2A KDM6B KGD4 KHDRBS1 KHSRP KIF20A KIF22 KIF2C KIF4A KIFBP KLF16 KLHL23 KMT2B KNTC1 KPNA1 KPNA2 KPNA3 KPNA4 KPNA6 KPNB1 KRTCAP2 KSR1 KYAT1 KYAT3 L2HGDH LACTB2 LAGE3 LANCL1 LAP3 LARP1 LARP4B LARS1 LARS2 LAS1L LBR LCLAT1 LCP1 LCP2 LDHA LDHB LENG8 LETM1 LIAS LIG1 LIG3 LIPI LIPT1 LLPH LMF2 LMNA LMNB1 LMNB2 LONP1 LPCAT1 LPCAT3 LPGAT1 LRBA LRP2 LRPPRC LRRC40 LRRC41 LRRC59 LTN1 LUC7L LUC7L2 LYPLA1 LYPLAL1 LYRM4 LYRM7 MACROD1 MACROH2A1 MAD2L1 MAGED2 MAGT1 MAIP1 MALSU1 MAP1S MAP2K1 MAP2K3 MAP2K4 MAP4 MAP4K4 MAPK9 MAPRE1 MAPRE2 MARCKS MARCKSL1 MARK1 MARK2 MARS1 MARS2 MATR3 MAZ MBOAT7 MCAT MCCC1 MCCC2 MCM2 MCM3 MCM4 MCM5 MCM6 MCM7 MCMBP MCU MCUB MCUR1 MDH2 MDN1 ME2 MECR MED15 MED23 MEN1 MEPCE METTL15 METTL17 METTL8 MFN2 MGME1 MGST1 MGST3 MIA3 MICU1 MICU2 MIEF1 MIF MIMS1 MIPEP MISO1 MLH1 MLYCD MMAA MMAB MMRN2 MMS19 MMUT MOAP1 MOCS1 MOCS3 MOV10 MPDU1 MPST MPV17 MRI1 MRM1 MRM3 MRPL1 MRPL10 MRPL11 MRPL12 MRPL13 MRPL14 MRPL15 MRPL16 MRPL17 MRPL19 MRPL2 MRPL20 MRPL21 MRPL22 MRPL23 MRPL24 MRPL27 MRPL28 MRPL3 MRPL32 MRPL34 MRPL35 MRPL37 MRPL38 MRPL39 MRPL4 MRPL40 MRPL41 MRPL42 MRPL43 MRPL44 MRPL45 MRPL46 MRPL47 MRPL48 MRPL49 MRPL50 MRPL51 MRPL54 MRPL55 MRPL57 MRPL58 MRPL9 MRPS10 MRPS11 MRPS12 MRPS14 MRPS15 MRPS16 MRPS17 MRPS18A MRPS18B MRPS2 MRPS21 MRPS22 MRPS23 MRPS24 MRPS25 MRPS26 MRPS27 MRPS28 MRPS30 MRPS31 MRPS33 MRPS34 MRPS35 MRPS5 MRPS6 MRPS7 MRPS9 MRS2 MRTO4 MSH2 MSH3 MSH6 MSMO1 MSRB2 MT-ATP8 MT-CO1 MT-CO2 MT-ND1 MT-ND4 MT-ND5 MT-ND6 MTCH1 MTCH2 MTERF1 MTERF2 MTERF3 MTERF4 MTFMT MTFP1 MTG1 MTG2 MTHFD1 MTHFD1L MTHFD2 MTIF2 MTIF3 MTNAP1 MTO1 MTOR MTPAP MTR MTRF1 MTRF1L MTRFR MTX2 MTX3 MYBBP1A MYCBP2 MYG1 MYH9 MYO1B MYO1C MYO1D MYO1E MYO5A MYO6 NAA40 NADK2 NAE1 NAMPT NAP1L1 NARS2 NASP NAXE NBEAL1 NCAPD2 NCAPD3 NCAPG NCAPG2 NCBP1 NCDN NCKAP1 NCLN NDC1 NDRG3 NDUFA10 NDUFA12 NDUFA13 NDUFA2 NDUFA5 NDUFA6 NDUFA7 NDUFA9 NDUFAB1 NDUFAF1 NDUFAF2 NDUFAF3 NDUFAF4 NDUFAF5 NDUFAF6 NDUFAF7 NDUFB10 NDUFB11 NDUFB3 NDUFB4 NDUFB5 NDUFB6 NDUFB7 NDUFB8 NDUFB9 NDUFS1 NDUFS2 NDUFS3 NDUFS4 NDUFS6 NDUFS7 NDUFS8 NDUFV1 NDUFV2 NEURL4 NF1 NFS1 NFU1 NFXL1 NGLY1 NGRN NIF3L1 NIFK NIPBL NIPSNAP1 NIPSNAP2 NIPSNAP3A NIT1 NIT2 NKRF NLN NLRX1 NME1 NME2 NME4 NME6 NMNAT3 NNT NOA1 NOC3L NOCT NOL6 NOL9 NOLC1 NOM1 NONO NOP56 NOP58 NOSIP NPEPPS NPM1 NPM3 NR2F6 NRDE2 NSDHL NSF NSFL1C NSUN2 NSUN4 NT5DC2 NT5DC3 NTPCR NUB1 NUBP2 NUBPL NUCLEOLIN NUDT1 NUDT19 NUDT6 NUDT8 NUMA1 NUP107 NUP133 NUP153 NUP155 NUP160 NUP188 NUP205 NUP214 NUP85 NUP93 NUP98 NXF1 OAT OBSCN OCRL OGA OGDH OGDHL OGT OLA1 ORC3 ORC5 OSBPL8 OSGEPL1 OTUB1 OTULIN OVCA2 OXA1L OXCT1 OXLD1 OXNAD1 OXSM P4HB PABPC1 PABPC4 PAICS PAK4 PAM16 PANK2 PANK4 PAPOLA PARD3 PARK7 PARL PARP1 PARS2 PATL1 PC PCBP1 PCBP2 PCBP3 PCCA PCCB PCDH11Y PCID2 PCK2 PCLAF PCMT1 PCNA PDCD11 PDCD4 PDCD5 PDCD6IP PDE12 PDHA1 PDHB PDHX PDIA3 PDIA6 PDK1 PDK2 PDK3 PDP1 PDP2 PDPR PDS5A PDS5B PDSS1 PDSS2 PDXDC1 PEF1 PELO PELP1 PES1 PFAS PFDN2 PFKL PFKM PFKP PGAM1 PGAM5 PGD PGK1 PGM1 PGS1 PHB1 PHB2 PHF6 PHF8 PHGDH PHKA1 PI4KA PICALM PIGA PIGK PIGR PIGS PIGT PIK3C2A PIK3R4 PINX1 PIP5K1A PISD PITRM1 PKM PKN2 PKN3 PKP2 PLEKHA5 PLK1 PLP2 PLPBP PLPP6 PLS3 PMPCA PMPCB PMVK PNN PNO1 PNPLA8 PNPO PNPT1 POLA1 POLA2 POLD1 POLD2 POLDIP2 POLE POLG POLG2 POLQ POLR2A POLR2B POLR3A POLRMT POMT1 POP4 POTEE PPA1 PPA2 PPFIA1 PPIA PPIF PPM1F PPME1 PPOX PPP1CC PPP2CA PPP2R1A PPP2R5D PPP2R5E PPP5C PPTC7 PRDX1 PRDX2 PRDX3 PRDX5 PRDX6 PREPL PRIM1 PRKAA2 PRKACB PRKAG1 PRKD3 PRKDC PRMT1 PRMT3 PRMT5 PRMT9 PRORP PRPF38B PRPF6 PRPF8 PRPS1 PRPSAP1 PRPSAP2 PRR4 PRRC2A PRRC2C PRXL2B PSAT1 PSMA1 PSMA4 PSMB2 PSMC2 PSMC4 PSMC5 PSMC6 PSMD11 PSMD12 PSMD13 PSMD14 PSMD2 PSMD3 PSMD6 PSMD8 PSME2 PSME3 PSMG1 PTBP1 PTBP3 PTCD1 PTCD2 PTCD3 PTDSS1 PTDSS2 PTGES2 PTGR3 PTPMT1 PTPN1 PTPN11 PTPN23 PTPN9 PTRH1 PTRH2 PUM1 PUS1 PUSL1 PWP2 PYCR1 PYCR2 PYGL PYURF QARS1 QDPR QNG1 QRICH1 QRSL1 QSOX2 QTRT1 QTRT2 RAB10 RAB18 RAB1B RAB21 RAB34 RAB36 RAB3B RAB3GAP1 RAB5A RAB5C RAB6B RAB7A RAB9A RACK1 RAD21L1 RAD50 RAF1 RAN RANBP1 RANBP2 RANGAP1 RAP1A RARS1 RARS2 RASAL2 RB1 RBBP7 RBFA RBM14 RBM22 RBM25 RBM26 RBM39 RBM8A RBMX RCC1L RCC2 RDH11 RDH14 RDX RECQL4 RECQL5 REPIN1 RER1 RETSAT REXO2 RFC1 RFC2 RFC3 RFC5 RFT1 RHBDD2 RHBDD3 RHEB RHOT2 RICTOR RIMOC1 RING1 RIOK2 RMND1 RNASEH1 RNF213 RNF39 RNF40 RNGTT RNPS1 RO60 RPA1 RPA3 RPAP1 RPIA RPL10 RPL10A RPL11 RPL12 RPL13 RPL13A RPL14 RPL15 RPL17 RPL18 RPL18A RPL19 RPL21 RPL22 RPL23 RPL23A RPL24 RPL26 RPL27 RPL27A RPL28 RPL29 RPL3 RPL30 RPL31 RPL32 RPL34 RPL35A RPL36 RPL36A RPL37 RPL38 RPL4 RPL5 RPL6 RPL7 RPL7A RPL7L1 RPL8 RPL9 RPLP0 RPLP1 RPN1 RPN2 RPP30 RPP38 RPS10 RPS11 RPS13 RPS14 RPS15 RPS15A RPS16 RPS17 RPS18 RPS19 RPS2 RPS20 RPS23 RPS24 RPS25 RPS26 RPS27 RPS27A RPS29 RPS3 RPS3A RPS4X RPS6 RPS6KA1 RPS6KA3 RPS6KA5 RPS6KB2 RPS7 RPS8 RPS9 RPUSD3 RPUSD4 RRBP1 RRM1 RRP12 RRP1B RSAD1 RSL1D1 RTCA RTN4IP1 RUVBL1 RUVBL2 S1PR1 SAMHD1 SAMM50 SARM1 SARS2 SART1 SBF1 SCAMP2 SCAMP3 SCD SCD5 SCEL SCFD1 SCO1 SCYL2 SDHA SDHAF2 SDHAF3 SDHAF4 SDHB SDHC SDHD SDR39U1 SEC16A SEC22B SEC23A SEC24A SEC24C SEC61A1 SEC61A2 SEC63 SELENOO SENP2 SENP3 SEPTIN7 SERBP1 SERPINH1 SETX SF1 SF3B1 SF3B3 SFPQ SFXN1 SFXN2 SFXN4 SGPL1 SGPP1 SHC1 SHKBP1 SHMT2 SIRAL1 SIRT3 SIRT5 SKIC2 SKIC3 SKP2 SLC12A2 SLC16A1 SLC1A5 SLC25A1 SLC25A10 SLC25A11 SLC25A12 SLC25A13 SLC25A15 SLC25A16 SLC25A17 SLC25A19 SLC25A20 SLC25A21 SLC25A22 SLC25A24 SLC25A26 SLC25A28 SLC25A3 SLC25A30 SLC25A32 SLC25A33 SLC25A39 SLC25A4 SLC25A40 SLC25A42 SLC25A5 SLC25A6 SLC27A2 SLC27A3 SLC27A4 SLC29A1 SLC2A1 SLC30A9 SLC33A1 SLC35B1 SLC35B2 SLC35E1 SLC35F6 SLC37A4 SLC39A14 SLC39A7 SLC47A1 SLC75A1 SLFN11 SLIRP SMARCA4 SMARCAD1 SMARCD1 SMARCD2 SMC1A SMC2 SMC3 SMC4 SMCHD1 SMG9 SMIM26 SMIM7 SMPD4 SNAP23 SND1 SNRNP200 SNRNP27 SNRNP70 SNRPA1 SNRPB SNRPD2 SNRPD3 SNRPE SNTB1 SNTB2 SNX3 SOAT1 SOD1 SPAG5 SPART SPATA20 SPCS2 SPG7 SPNS1 SPR SPRYD4 SPTAN1 SPTLC1 SPTLC2 SQLE SQOR SRP68 SRPK1 SRPRA SRPRB SRRM1 SRRM2 SRRT SRSF1 SRSF10 SRSF12 SRSF2 SRSF3 SRSF5 SRSF6 SRSF7 SSB SSBP1 SSR4 STAG2 STAT1 STAT3 STAT5B STATH STK26 STK39 STMN1 STOM STOML2 STRIP1 STT3A STT3B SUCLA2 SUCLG1 SUCLG2 SUGCT SUGP2 SUGT1 SUPV3L1 SURF4 SV2A SYNCRIP SYNE1 SYNE2 SYNGR2 TACO1 TAF6L TAFAZZIN TAGLN2 TAMM41 TANC1 TANK TAP2 TARBP1 TARDBP TARS1 TARS2 TBC1D10B TBC1D12 TBC1D15 TBC1D4 TBCA TBCD TBK1 TBL3 TBP TCAF1 TCERG1 TCP1 TECR TEFM TELO2 TES TEX10 TFAM TFB1M TFB2M TFRC THEM4 THNSL1 THOC2 THRAP3 THUMPD1 TIMM21 TIMM22 TIMM23 TIMM29 TIMM44 TIMM50 TIMMDC1 TJP1 TK1 TK2 TKT TLR9 TM7SF2 TM9SF3 TMCO1 TMED2 TMEM115 TMEM126A TMEM126B TMEM161A TMEM164 TMEM205 TMEM223 TMEM263 TMEM33 TMEM38B TMEM65 TMEM70 TMEM97 TMLHE TMPO TMSB10 TMT1A TMTC3 TNPO1 TNPO3 TOMM22 TOMM40 TOP1MT TOP2A TOP3A TOR1A TOR1AIP2 TPI1 TPM3 TPM4 TPR TRA2A TRA2B TRAM1 TRAP1 TRIM25 TRIM26 TRIM28 TRIP12 TRIP13 TRIP6 TRIT1 TRMT1 TRMT10C TRMT11 TRMT2A TRMT2B TRMT5 TRMT61B TRMU TRNT1 TRUB1 TRUB2 TSFM TSLIG3A TST TTF2 TTK TTLL12 TUBA1B TUBA1C TUBAL3 TUBB TUBB2B TUBB4A TUBB4B TUBB6 TUBG1 TUBGCP2 TUBGCP3 TUFM TUT4 TWNK TXN TXN2 TXNRD1 TXNRD2 TYMS U2AF1 U2AF2 U2SURP UBA1 UBA2 UBA52 UBAC2 UBAP2L UBE2C UBE2E1 UBE3C UBE4A UBIAD1 UBR4 UBR5 UBXN1 UCKL1 UGGT2 UHRF1 ULK3 UMPS UNG UPF1 UQCC1 UQCC2 UQCR10 UQCRB UQCRC1 UQCRC2 UQCRFS1 UQCRQ URB2 USHBP1 USO1 USP10 USP11 USP24 USP3 USP34 USP39 USP48 USP6NL USP7 USP9X UTP20 UTP4 VAMP7 VAPA VARS1 VARS2 VCL VCP VDAC1 VDAC2 VDAC3 VIM VIRMA VKORC1L1 VPS16 VPS18 VPS25 VPS26C VPS33A VPS35 VPS35L VPS51 VPS52 VRK1 VWA8 WAPL WARS1 WARS2 WDR11 WDR18 WDR3 WDR6 WDR75 WDR91 WEE1 WRN WRNIP1 XAB2 XPNPEP1 XPNPEP3 XPO1 XPO5 XPO7 XPOT XRCC5 XRCC6 XRN2 YARS1 YARS2 YBEY YBX1 YBX3 YME1L1 YRDC YWHAB YWHAE YWHAH YWHAQ YWHAZ ZC3H18 ZC3H3 ZC3H4 ZC3HAV1 ZC3HC1 ZFR ZFYVE16 ZMYM2 ZMYM4 ZNF177 ZNF326 ZNF512 ZW10 ZWILCH ZZEF1

Column: 41467_2025_62756_MOESM12_ESM.xlsx-LDBP-modified_sites_Group_I-Unnamed_1
Genes (345): AARS2 AASS ABAT ABCB10 ABCB7 ABHD10 ACAA2 ACAD10 ACAD9 ACADM ACADSB ACAT1 ACO2 ACOT2 ACOT9 ACSF2 ACSF3 ACSS1 ACSS3 ACTB ADGB AFG3L2 AK3 ALAS1 ALDH18A1 ALDH1B1 ALDH2 ALDH4A1 ALDH5A1 ALDH7A1 ARG2 ARPIN ATAD3A ATP5F1A ATP5F1B ATP5F1C ATP5F1D ATP5IF1 ATP5MG ATP5MK ATP5PB ATP5PD ATP5PF ATP5PO ATPAF1 ATPAF2 BCAT2 BCKDHA BCKDHB BCKDK BLTP1 BPHL C1QBP CARS2 CBR4 CCDC51 CDK5RAP1 CISD3 CLPP CLPX COASY COQ5 COQ8A COQ8B COX4I1 COX5A COX5B COX7A2 COX7A2L COX7C CPD CPT2 CRYZ CS CYP51A1 DAP3 DARS2 DBT DHTKD1 DHX30 DLAT DLD DMAC2 DMAC2L DNAJA3 EARS2 ECH1 ECHS1 ECI2 EEF1A1 EIF4A1 EIF5A ELAC2 ERH ETFA ETFB ETFRF1 ETHE1 FAM162A FAM185A FASTKD2 FASTKD4 FASTKD5 FDPS FDX2 FDXR FECH FH FHIT FLAD1 FOXRED1 GADD45GIP1 GARS1 GATC GATD3 GCDH GCSH GFM1 GFM2 GLDC GLRX5 GLS GLUD1 GOT2 GPT2 GPX1 GRPEL1 GRSF1 GSR GTPBP10 H2AX H4C1 HADH HADHA HADHB HARS2 HDHD3 HDHD5 HSD17B10 HSDL2 HSPA1A HSPA9 HSPD1 HSPE1 IARS2 IDH2 IDH3A IDH3B IDI1 IMMT ISCU ISOC2 IVD KGD4 L2HGDH LAP3 LARS2 LDHA LETM1 LIAS LONP1 LRPPRC LYRM7 MACROD1 MCCC2 MCUB MDH2 ME2 METTL15 METTL17 MGME1 MIEF1 MIPEP MMUT MRM3 MRPL1 MRPL11 MRPL12 MRPL13 MRPL15 MRPL16 MRPL19 MRPL2 MRPL20 MRPL21 MRPL22 MRPL24 MRPL27 MRPL28 MRPL32 MRPL34 MRPL35 MRPL36 MRPL37 MRPL38 MRPL39 MRPL40 MRPL41 MRPL45 MRPL46 MRPL49 MRPL55 MRPL9 MRPS10 MRPS11 MRPS12 MRPS15 MRPS17 MRPS18B MRPS22 MRPS26 MRPS27 MRPS28 MRPS30 MRPS31 MRPS34 MRPS5 MRPS6 MRPS7 MRPS9 MRS2 MSRB2 MT-ATP8 MT-ND1 MTHFD1L MTHFD2 MTIF2 MTPAP NADK2 NDUFA10 NDUFA12 NDUFA2 NDUFA5 NDUFAB1 NDUFAF2 NDUFAF3 NDUFAF4 NDUFB4 NDUFB6 NDUFB9 NDUFS1 NDUFS2 NDUFS3 NDUFS6 NDUFS7 NDUFS8 NDUFV1 NDUFV2 NDUFV3 NENF NFS1 NIPSNAP1 NLN NNT NOA1 NUBPL NUDT1 NUDT19 OAT OGDH OXA1L OXCT1 PAM16 PARL PC PCCB PDHA1 PDHB PDHX PDK1 PDK3 PDPR PITRM1 PMPCA PMPCB PNKD PNPT1 POLDIP2 POLG PPA2 PPIF PPP1R3A PRDX3 PREPL PTCD3 PTGES2 PTGR3 PYCR2 RARS2 RCC1L REXO2 RPUSD3 RTN4IP1 SARS2 SDHA SDHAF3 SDHB SETX SHMT2 SLC14A1 SLC25A11 SLC25A12 SLC25A20 SLC25A21 SLC25A24 SLC25A3 SLC25A5 SLC30A9 SPR SPRYD4 SSBP1 STOML2 SUCLA2 SUCLG1 SUCLG2 SUPV3L1 TAMM41 TARS2 TEFM TERT TFAM TFB1M TIMM44 TIMM50 TMEM69 TMLHE TRAP1 TRMT10C TSFM TST TUBA1B TUFM TXN2 TXNRD2 UQCC1 UQCRB UQCRC1 UQCRC2 UQCRFS1 UQCRQ USP7 UTRN VARS2 VWA8 ZNF483

Column: 41467_2025_62756_MOESM12_ESM.xlsx-LDBP-modified_sites_Group_II-Unnamed_1
Genes (402): AARS2 AASS ABAT ABCB10 ABCB7 ABHD10 ACAA2 ACAD10 ACAD9 ACADM ACADSB ACAT1 ACO2 ACOT2 ACOT9 ACSF2 ACSF3 ACSS1 ACSS3 ACTB ACTN4 ADGB ADO AFG3L2 AGPAT5 AK3 ALAS1 ALDH18A1 ALDH1B1 ALDH2 ALDH4A1 ALDH5A1 ALDH7A1 ARG2 ARL2 ARPC3 ARPIN ATAD3A ATP5F1A ATP5F1B ATP5F1C ATP5F1D ATP5IF1 ATP5MG ATP5MK ATP5PB ATP5PD ATP5PF ATP5PO ATPAF1 ATPAF2 BCKDHA BCKDHB BCKDK BPHL C1QBP C6orf136 C8B C8orf82 CARS2 CBR4 CCDC51 CDH24 CDK5RAP1 CISD3 CLPP CLPX COASY COL6A6 COQ3 COQ5 COQ7 COQ8A COQ8B COQ9 COX4I1 COX5A COX5B COX7A2 COX7A2L COX7C CPD CPT2 CRYZ CS CYP51A1 CYP7B1 D2HGDH DAP3 DARS2 DBT DDX17 DGUOK DHTKD1 DHX30 DLAT DLD DMAC2 DMAC2L DNAJA3 EARS2 ECH1 ECHDC1 ECHS1 ECI2 EEF1A1 EEF2 EIF4A1 EIF5A ELAC2 ERAL1 ERH ETFA ETFB ETFRF1 ETHE1 FAHD1 FAM162A FASTKD2 FASTKD4 FASTKD5 FDPS FDX1 FDX2 FDXR FECH FH FHIT FLAD1 FOXRED1 FXN GADD45GIP1 GARS1 GATC GATD3 GCDH GCSH GFM1 GFM2 GLDC GLRX2 GLRX5 GLS GLS2 GLUD1 GOT2 GPT2 GPX1 GRPEL1 GRSF1 GTPBP10 GUF1 H2AX H4C1 HADH HADHA HADHB HARS2 HDHD3 HDHD5 HINT2 HNRNPA1 HNRNPL HSD17B10 HSDL2 HSPA1A HSPA9 HSPD1 HSPE1 IARS2 IDH2 IDH3A IDH3B IDI1 IGF1R IMMT ISCU ISOC2 IVD KGD4 L2HGDH LAP3 LARS2 LDHA LETM1 LIAS LONP1 LRPPRC LYRM7 MACROD1 MCCC2 MCU MCUB MDH2 ME2 METTL15 METTL17 MGME1 MIEF1 MIPEP MMUT MPST MRM3 MRPL1 MRPL11 MRPL12 MRPL13 MRPL15 MRPL16 MRPL19 MRPL2 MRPL20 MRPL21 MRPL22 MRPL24 MRPL27 MRPL28 MRPL32 MRPL34 MRPL35 MRPL36 MRPL37 MRPL38 MRPL39 MRPL40 MRPL41 MRPL45 MRPL46 MRPL49 MRPL54 MRPL55 MRPL9 MRPS10 MRPS11 MRPS12 MRPS15 MRPS17 MRPS18B MRPS22 MRPS24 MRPS26 MRPS27 MRPS28 MRPS30 MRPS31 MRPS34 MRPS35 MRPS5 MRPS6 MRPS7 MRPS9 MRS2 MSRB2 MT-ATP8 MT-ND1 MTERF4 MTHFD1L MTIF2 MTIF3 MTO1 MTPAP MTRF1L MTRFR NADK2 NDUFA10 NDUFA12 NDUFA2 NDUFA5 NDUFAB1 NDUFAF2 NDUFAF3 NDUFAF4 NDUFAF7 NDUFB11 NDUFB4 NDUFB6 NDUFB9 NDUFS1 NDUFS2 NDUFS3 NDUFS6 NDUFS7 NDUFS8 NDUFV1 NDUFV2 NDUFV3 NENF NFS1 NIPSNAP1 NIPSNAP2 NLN NNT NOA1 NT5DC2 NUBPL NUDT19 NUDT6 NUDT8 OAT OGDH OXA1L OXCT1 PAM16 PARL PC PCCB PDHA1 PDHB PDHX PDK1 PDK3 PDP1 PDPR PDSS2 PITRM1 PLS3 PMPCA PMPCB PNKD PNPT1 POLDIP2 POLG PPA2 PPIF PPP1R3A PRDX3 PREPL PRORP PTCD3 PTGES2 PTGR3 PUS1 PYCR2 QRSL1 RARS2 RBFA RCC1L REXO2 RHOA RMND1 RPS10 RPUSD3 RTN4IP1 SARS2 SDHA SDHAF3 SDHB SHMT2 SLC14A1 SLC25A11 SLC25A12 SLC25A13 SLC25A20 SLC25A24 SLC25A3 SLC25A5 SLC30A9 SOD2 SPG7 SPR SPRYD4 SSBP1 STOML2 SUCLA2 SUCLG1 SUCLG2 SUPV3L1 TACO1 TAMM41 TARS2 TFAM TIMM44 TIMM50 TIMMDC1 TMEM69 TMEM70 TMLHE TRAP1 TRIM28 TRMT10C TRNT1 TRUB1 TSFM TST TUBA1B TUFM TXN2 TXNRD2 UQCC1 UQCC2 UQCRB UQCRC1 UQCRC2 UQCRFS1 UQCRQ USP7 UTRN VARS2 VIM VWA8 YWHAE ZNF483

Column: 41467_2025_62756_MOESM15_ESM.pdf-8-Unnamed_1
Genes (5): CHCHD3 TIMM10 TIMM10B TIMM50 TIMM9

Column: 41467_2025_62756_MOESM15_ESM.pdf-8-Unnamed_3
Genes (5): FKBP8 MTCH1 SERAC1 VDAC1 VDAC3

Column: 41467_2025_62756_MOESM15_ESM.pdf-9-Unnamed_0
Genes (8): NDUFA13 NDUFA3 NDUFA8 NDUFB10 NDUFB5 NDUFB7 NDUFC2 NDUFS5

Column: 41467_2025_62756_MOESM15_ESM.pdf-12-3HSPD13
Genes (6): ALDH18A1 GRPEL1 HSPA9 MDH2 TRAP1 TUFM
